Source: Rummagene, which extracts columns of genes from supplementary tables. Genes are given as human symbols even where the study used another organism, and not in the table's order.

Genes (12): MAGEA6, MAGEB4, CT83, ACTL8, C4orf51, C6orf15, PRDM13, MIA, DMBX1, CLPSL1, DMRT1, ERVV-2
Column: oncotarget-10-2515.nxml--Gene
Caption: The top-15 TSAs that in complex with HLA-A*0**2**  Top-40 potential peptide-HLA complexes for top-15 candidate TSAs binding to HLA-A*02ACTL8MIAERVV-2MAGEB4CLPSL1DMBX1DMRT1C6orf15CT83MAGEA6PRDM13C4orf51

Paper: PMC6493464
